Paper: PMC12368030
Source: Rummagene, which extracts columns of genes from supplementary tables. Genes are given as human symbols even where the study used another organism, and not in the table's order.

Column: 41598_2025_13309_MOESM1_ESM.docx-0-Primer
Genes (17): BTG2, SPIB, FASN, BCL11A, VCAM1, GAPDH, KLF1, CD36, SCD, FABP4, IKZF1, IRF8, TAL1, NFE2, GATA1, HBA1, HBA2

Column: 41598_2025_13309_MOESM1_ESM.docx-1-Antibody
Genes (9): SPIB, NFE2, TAL1, BCL11A, KLF1, IKZF1, BTG2, IRF8, GATA1
